Paper: PMC10895842
Source: Rummagene, which extracts columns of genes from supplementary tables. Genes are given as human symbols even where the study used another organism, and not in the table's order.

Column: 40001_2024_1686_MOESM2_ESM.xlsx-Sheet2-Unnamed_2
Genes (577): AARS1, ABCA5, ABHD16B, ABHD17C, ABO, ACE, ACOXL, ADAMTS13, ADAMTS7, ADCY5, ADCY9, ADD1, ADGB, ADPRHL1, ADRA2A, ADRB1, AFAP1L2, AGAP5, AGBL2, AHRR, AKAP6, AMBRA1, ANK1, ANKH, ANO10, APOC3, APOE, APOH, APOLD1, ARAP1, ARAP2, ARHGAP24, ARHGAP26, ARHGAP42, ARHGEF26, ARL3, ARMC6, ARPP21, ASIC2, ATG7, ATP1B1, ATP2B1, ATP5F1E, ATP8B4, ATXN1, ATXN2L, AUTS2, BARHL2, BCAS3, BCL11A, BDNF, BEND3, BICRA, BMP1, BRCA2, BRINP1, BRWD1, BTBD16, C1GALT1, CA10, CABCOCO1, CACNA1D, CACNA1H, CACNB2, CADM2, CAMK2B, CAND2, CAPN9, CASQ2, CASZ1, CATSPERB, CAV1, CCDC146, CCDC167, CCDC85C, CCND2, CCNI2, CD40, CD47, CDC123, CDC16, CDH13, CDH26, CDH4, CDKAL1, CDKN1A, CDKN2A, CDKN2C, CEACAM3, CELA3B, CELF4, CELSR2, CENPW, CHDH, CHL1, CHRNA3, CHRNA4, CHRNA5, CITED2, CKB, CLCN6, CLINT1, CLYBL, CMIP, CNGA4, CNNM2, CNTFR, CNTNAP2, COBLL1, COL16A1, COL17A1, COL4A1, COL4A2, CPNE7, CRIM1, CRTC1, CSAD, CSMD3, CTSS, CTTNBP2, CUL3, CYP26B1, DACH1, DBH, DCC, DDN, DGKB, DHODH, DHX30, DNAH5, DOCK6, DOK7, DOT1L, EBF1, EDN3, EDNRA, EFNA5, ELOVL6, EML1, EML2, ENPEP, EPHA3, EPHX2, ERAP1, ERBB3, ESR1, EVX1, EXD1, EXOG, EXT1, EYA1, EYA4, EYS, F10, F11, F2, F5, FAM13A, FAM163B, FAM185A, FAM234A, FAM241A, FANCL, FBN2, FBXL16, FBXO4, FBXW7, FERMT1, FES, FGD5, FGF5, FGF9, FGG, FHL2, FIGN, FNTB, FOXF2, FOXL1, FREM1, FST, FTO, FURIN, FZD7, FZD9, GARIN1A, GATA3, GBGT1, GCKR, GFI1B, GGT7, GHRL, GIPR, GJA8, GLT8D2, GMDS, GML, GNAS, GNB4, GNPDA2, GOSR2, GPAM, GPSM1, GRM7, GSE1, GUCY1A1, H1-6, H2BC9, H3C2, HAND2, HARBI1, HAUS8, HDAC9, HERC1, HEYL, HHEX, HIVEP2, HLA-B, HLA-DQA1, HLA-DQA2, HLA-DQB1, HNF1A, HNF1B, HNF4A, HOXA13, HOXA3, HOXC4, HSF2, HTR4, ICA1L, IGF1R, IGF2BP2, IGF2R, IMMP2L, INPP5B, INSR, INSYN1, IRF2BPL, IRS1, IRX1, ISL1, JADE2, JAG1, JAZF1, KCNC2, KCND3, KCNG2, KCNJ11, KCNJ5, KCNK3, KCNN3, KCNQ1, KCTD16, KDM1B, KDM3B, KIAA2013, KLF13, KLHL29, KLHL42, KPNA2, LDLR, LEF1, LGR4, LIMA1, LINGO2, LIPA, LOC124903571, LPA, LPL, LRFN2, LRIG2, LRP1, LRRC10B, LRRC4C, LRRIQ3, LSP1, LYZ, LYZL1, MACF1, MAD1L1, MAD2L1, MAP2K5, MAP2K7, MAPK4, MAPKAP1, MARK3, MAST2, MAST4, MAT2A, MBNL1, MC4R, MCUB, MDFIC, MDGA2, MECOM, MED13L, MED31, MET, METTL15, METTL4, METTL9, MFGE8, MIA3, MICA, MICB, MMD2, MON1B, MOXD1, MRAS, MRPS27, MRPS6, MSL2, MSRB1, MTHFR, MTNR1B, MYB, MYBPC2, MYC, NAV1, NBEAL1, NCAM1, NCOA7, NCOR2, NDUFAF6, NEBL, NEDD1, NEURL1, NFAT5, NFIA, NKD2, NME5, NME9, NOL4L, NOS1AP, NOS3, NOTCH4, NPC1, NPNT, NPR3, NPTN, NR3C1, NRBF2, NRXN3, NSUN3, NUFIP2, NUP62, OGDH, OLFM4, OR9Q1, OSBP2, OTX2, PABPC1, PACSIN2, PALM2AKAP2, PAM, PAX5, PCDH17, PCDH9, PCGF5, PCMT1, PCSK9, PDCD6IP, PDE10A, PDE1C, PDE3A, PDE4B, PDGFD, PDILT, PGAP2, PGAP3, PGPEP1, PHACTR1, PHACTR2, PHACTR3, PHIP, PHLDB2, PIEZO1, PIK3CG, PITX2, PKP4, PLA2G12B, PLCE1, PLCL2, PLEKHG1, PLPP3, PLPPR1, PLPPR5, PLXNA4, PMFBP1, PODXL, POFUT2, POLI, POLR2K, POM121L12, POU3F3, PPARG, PPARGC1A, PPCDC, PPFIA4, PPIF, PPM1B, PRDM16, PRDM6, PREX1, PRKAG2, PRKAG3, PRMT6, PRR16, PRRX1, PRSS36, PSMD4, PSMD7, PTCH1, PTPRF, PUM3, PURG, R3HDM1, RAB3GAP2, RANBP17, RBBP6, RBM46, RBMS1, RBMS2, RCCD1, REST, REV1, REV3L, RGL3, RIT2, RNASEH2C, RNF185, RNF43, RNF5, ROBO1, RPS13, RREB1, RSBN1, RSPO3, RSRC1, RUNX3, RYK, SATB1, SCN10A, SCN2A, SCN5A, SCRT1, SDK1, SEC16B, SEMA6D, SEPTIN9, SERPINA1, SH2B3, SH3PXD2A, SIK1, SIX3, SLC22A7, SLC24A3, SLC25A16, SLC28A3, SLC2A12, SLC2A4, SLC30A8, SLC41A2, SLC44A2, SLC4A10, SLC4A7, SLC6A15, SLC7A1, SLC9B1, SLCO1C1, SMAD3, SMAD7, SMARCA4, SMG6, SMUG1, SNF8, SNX10, SORCS3, SOX6, SPAAR, SPACA7, SPATA33, SPATS1, SPATS2L, SPRY1, SPRYD3, SPTBN1, SQOR, SSBP3, ST6GAL1, STIM2, SUGCT, SUGP1, SUN1, SWAP70, SYNE2, SYT10, SYT8, TBC1D1, TBC1D22A, TBL1XR1, TBX2, TBX3, TBX4, TBX5, TCF21, TCF23, TCF7L2, TEF, TENM2, TERT, TFAP2B, TFAP2D, THADA, TLE4, TMEM114, TMEM154, TMEM18, TMEM184C, TNFRSF8, TNFSF12, TNKS, TNRC6A, TOX2, TRHDE, TRIB1, TRIM29, TRIM36, TSPAN15, TTC29, TTL, TTN, UBASH3B, UBE2E2, UBE2E3, UBE2L5, UBE2Z, UBE3C, UMOD, UNC13C, UNC5C, UQCC6, USP38, USP4, USP53, VEGFA, VIRMA, WARS1, WDPCP, WFS1, WNT2B, WNT3A, WT1, XIRP1, XKR6, ZBTB35, ZCCHC14, ZCCHC7, ZDHHC18, ZEB2, ZFHX3, ZFP36L2, ZFPM1, ZFPM2, ZFYVE21, ZHX3, ZMIZ1, ZNF444, ZNF521, ZNF652, ZNF775, ZNF789, ZNF831, ZNRF3, ZPLD1, ZPR1, ZSWIM6, ZZEF1

Column: 40001_2024_1686_MOESM2_ESM.xlsx-Sheet10-Unnamed_2
Genes (742): AARS1, ABCA5, ABHD17C, ABO, ABTB3, ACE, ACOXL, ADAMTS13, ADAMTS7, ADAMTSL2, ADCY5, ADCY9, ADGB, ADGRL3, ADPRHL1, ADRA2A, ADRB1, AFAP1L2, AGBL2, AGBL5, AGTRAP, AK8, AKAP6, ALG10B, AMBRA1, ANGPTL4, ANGPTL6, ANK1, ANKH, ANO10, AOC1, AOPEP, APOC3, APOE, APOH, APOLD1, ARAP1, ARHGAP1, ARHGAP10, ARHGAP24, ARHGAP26, ARHGAP42, ARHGEF26, ARMC6, ARMH3, ARNT2, ARPP21, ASAH1, ATG7, ATP1B1, ATP2B1, ATP5F1E, ATP8B4, ATXN1, ATXN2L, AUTS2, BAG6, BAZ2A, BCAS3, BCAT1, BCL11A, BDNF, BEND3, BEST3, BLZF1, BMP1, BMP6, BRCA2, BSND, BTBD16, BTNL2, BTRC, C11orf21, C12orf42, C17orf100, C17orf58, C1GALT1, C1orf185, C6orf118, CABCOCO1, CACFD1, CACNA1D, CACNA1H, CACNA2D1, CACNB2, CAMK2B, CAMK2D, CAND2, CAPN1, CAPN9, CASQ2, CASZ1, CATSPERB, CAV1, CCDC146, CCDC181, CCDC85C, CCN2, CCND2, CDC123, CDC16, CDC25A, CDC42EP3, CDH13, CDH16, CDH4, CDIP1, CDK6, CDKAL1, CDKN1A, CDKN2C, CEACAM3, CEL, CELF1, CELF4, CELSR2, CENPW, CEP120, CEP68, CERS5, CFAP299, CFDP1, CFL2, CGA, CHDH, CHL1, CHRNA3, CHRNA4, CHRNA5, CIMIP1, CITED2, CIZ1, CKB, CLCN6, CLIC6, CLINT1, CLU, CMIP, CNGA4, CNTFR, CNTN5, CNTNAP2, COBLL1, COL17A1, COL4A1, COL4A2, CPEB4, CREB3L1, CREB5, CRIM1, CRTC1, CSAD, CSMD3, CSTPP1, CTRB2, CTSH, CTTNBP2NL, CUEDC1, CUL4A, CYP26B1, CYP4V2, CYTH1, DAB1, DACH1, DBH, DCC, DCHS2, DDN, DGKB, DGKZ, DHODH, DHX30, DNAJC12, DNMT3A, DOCK3, DOCK6, DOK7, DOT1L, DPF3, DPT, EBF1, EDN3, EDNRA, EFNA5, EML1, EML2, ENPEP, EPHA3, EPHX2, ERAP1, ERBB4, ESR1, EVX1, EXD1, EYA1, EYA4, F10, F11, F2, F5, F7, FAM114A2, FAM13A, FAM149A, FAM163B, FAM185A, FAM234A, FANCL, FBN2, FBRSL1, FBXO32, FBXO4, FBXO6, FBXW7, FERMT1, FGA, FGB, FGD5, FGF5, FGF6, FGF9, FGG, FIGN, FMO2, FNDC1, FOXD2, FOXG1, FOXL1, FOXQ1, FREM1, FRMD4B, FST, FTO, FURIN, FXR2, FZD9, GABRB1, GAPVD1, GATA4, GATB, GBF1, GBGT1, GCKR, GFI1B, GGT7, GHRL, GIP, GIPR, GJA1, GJA5, GLT8D2, GMCL1, GMDS, GML, GNAS, GNB4, GNG7, GNPDA2, GPAM, GPSM1, GRB14, GRK5, GRM7, GRP, GRTP1, GSE1, GSTO2, GTF3C5, GUCY1A1, GUCY1B1, GYPC, H1-6, H3C2, H3C3, HAAO, HAND2, HCN4, HDAC9, HEATR5B, HERC1, HEYL, HHEX, HHIPL1, HIF3A, HIP1R, HIVEP2, HK1, HLA-B, HLA-DOB, HLA-DQA1, HLA-DQA2, HLA-DQB1, HLA-DRB1, HMGA2, HNF1A, HNF1B, HNF4A, HORMAD1, HOXA13, HOXB3, HOXC12, HOXC4, HSF2, HSP90B1, HSPG2, HTR4, ICA1L, ICAM3, IGF1R, IGF2BP2, IGF2R, IGFBP7, IL6R, ILF3, INPP5B, INSR, IRF2BPL, IRS1, IRX1, ITGA2B, JAG1, JAZF1, KANK2, KCNA4, KCND3, KCNH2, KCNJ11, KCNJ5, KCNK3, KCNK5, KCNN2, KCNN3, KCNQ1, KCTD16, KDM1B, KDM3B, KIF3C, KIFAP3, KLF13, KLF14, KLHL29, KLHL38, KLHL42, KLKB1, KPNA2, LAMP1, LDLR, LEF1, LGR4, LHX3, LINGO1, LINGO2, LIPA, LPA, LPL, LRAT, LRFN2, LRIG1, LRIG2, LRMDA, LRP1, LRP4, LRRC10B, LRRC4C, LSP1, LYZ, LYZL1, MACF1, MAD1L1, MAD2L1, MADD, MAP2K5, MAP2K7, MAP3K4, MAPK4, MARK3, MAST2, MAST4, MAT2A, MBNL1, MC4R, MCF2L, MDGA2, MECOM, MED13L, MED22, MET, METTL15, METTL4, METTL9, MEX3C, MFGE8, MIA3, MICB, MLN, MMD2, MOCS1, MON1B, MOXD1, MRAS, MROH9, MRPS6, MSL2, MTAP, MTHFR, MTNR1B, MYB, MYBPC2, MYBPC3, MYC, MYH6, MYMK, MYO18B, MYO9B, MYOCD, NACA, NAV1, NAV2, NBEAL1, NCAM1, NCOA7, NDUFAF6, NECTIN3, NEDD1, NEGR1, NELFCD, NEURL1, NEUROG3, NFAT5, NFATC2, NFE2L3, NFIA, NHLRC2, NKAIN2, NKD2, NKX2-5, NME7, NME9, NOL4L, NOS3, NOTCH4, NPNT, NPR3, NPTN, NR3C1, NRBF2, NRXN3, NSUN3, NT5C2, NT5DC3, NTMT2, NUCKS1, NUDT12, OBP2B, OGDH, OLFM4, OPN1SW, OR4A5, OR4C13, OR9Q1, OTOF, OVOL1, PABPC1, PACSIN2, PACSIN3, PALM2AKAP2, PAM, PARP1, PAX2, PAX5, PCDH17, PCID2, PCMT1, PCSK9, PDCD6IP, PDE10A, PDE3A, PDGFD, PDILT, PGP, PGPEP1, PHACTR1, PHACTR2, PHACTR3, PHB1, PHF13, PHIP, PHLDA1, PIEZO1, PIK3CG, PITX2, PKHD1, PKP2, PKP4, PLCD3, PLCE1, PLCL2, PLEKHG1, PLG, PLPP3, PLPPR1, PLRG1, PMFBP1, POC1B-GALNT4, PODXL, POLI, POLR2K, POM121L12, POU3F3, POU5F1, PPARG, PPFIA4, PPFIBP2, PPP2R3A, PRDM16, PRDM6, PRELID3B, PREX1, PRKAG2, PRKAG3, PRKCI, PRR16, PRRX1, PRUNE2, PSMA4, PSMC3, PSMD4, PSMD7, PSORS1C1, PTBP2, PTCH1, PTK2, PTPRJ, PURG, QTRT1, R3HDM1, RAB27B, RAB3GAP2, RAB3IL1, RANBP17, RAPSN, RBBP6, RBM20, RBM46, RBMS1, RCCD1, REEP1, REEP3, REST, REV1, REXO1, RGL3, RHOC, RIOK3, RIT2, RNF185, RNF5, ROBO1, RPL3L, RPL7A, RPS6KB1, RREB1, RRP1B, RSBN1, RSPO3, RSRC1, RUNX3, RYK, SALL3, SATB1, SBF2, SCMH1, SCN10A, SCN5A, SCRT1, SEC16B, SEPTIN9, SERPINA1, SERPINA10, SFRP2, SGK1, SH2B3, SH3PXD2A, SIK1, SIRT1, SKIC8, SLC16A7, SLC19A2, SLC22A7, SLC24A1, SLC25A16, SLC27A6, SLC2A12, SLC2A4, SLC2A6, SLC30A8, SLC35F1, SLC38A11, SLC39A13, SLC41A2, SLC44A2, SLC4A10, SLC4A7, SLC7A1, SLC9A1, SLC9A4, SLC9B1, SLCO1C1, SLIT3, SMAD3, SMAD7, SMARCA4, SMG6, SMIM29, SMUG1, SNF8, SNX10, SORCS3, SORL1, SOX6, SPAAR, SPATA33, SPATS2L, SPRY1, SPRY2, SPRYD3, SPTBN1, SQOR, SSBP3, SSPN, ST6GAL1, STAB2, STIM2, STKLD1, STXBP6, SUGP1, SUN1, SURF4, SURF6, SWAP70, SYNPO2L, SYT10, TACR2, TANK, TAX1BP1, TBC1D1, TBC1D22A, TBL1XR1, TBX3, TBX4, TBX5, TCEA2, TCF21, TCF23, TCF7L2, TDG, TENM2, TERT, TFAP2B, THADA, THRB, TLR3, TMEM114, TMEM154, TMEM18, TNFRSF8, TNFSF12, TNNI2, TOX2, TRHDE, TRIB1, TRIM29, TRIM36, TSPAN15, TSPAN8, TSPOAP1, TTC12, TTC29, TTLL6, TTN, TXNRD1, UBASH3B, UBE2E2, UBE2E3, UBE2L5, UBE3C, UMOD, UNC13C, UNC5C, UQCC6, USP3, USP34, USP38, USP53, UST, VAMP4, VAV2, VEGFA, WARS1, WFS1, WIPF1, WNT2B, WNT3, WNT3A, WNT8A, WT1, WWP2, XIRP1, XKR6, XPO7, XXYLT1, YWHAE, ZBTB46, ZC3H11B, ZCCHC7, ZDHHC18, ZEB2, ZFHX3, ZFP36L2, ZFP64, ZFPM1, ZFPM2, ZFYVE21, ZHX3, ZMIZ1, ZNF169, ZNF208, ZNF385B, ZNF423, ZNF444, ZNF521, ZNF563, ZNF652, ZNF775, ZNF831, ZNF852, ZNRF3, ZPBP2, ZPLD1, ZPR1, ZSWIM6, ZZEF1
